Paper: PMC328458
Gene lists read by software from the paper's tables and supplementary files (Rummagene). Names were converted to human gene symbols, whatever the organism studied; row order is not kept.

Column: gb-2003-4-10-r69.nxml--Gene_target
Caption: The database (**1**)  Myc-responsive genes reported in multiple systemsAPEXCADCCNA2CCND2CCNE1CDK4CDKN1ACDKN2BCHC1DDX18DUSP1EIF4EENO1FASNFKBP4FN1GADD45AHSPA4HSPCAL3HSPD1HSPE1LDHAMGST1MYCNCLNME1NME2NPM1ODC1PPATPTMARPL23RPL3RPL6RPS15ASRMTERTTFRCTHBS1TNFSF6TP53TPM1
Genes (41): HSPD1, DUSP1, FASLG, CAD, PTMA, TP53, RPL6, ODC1, GADD45A, RCC1, DDX18, TERT, THBS1, RPL3, ENO1, TPM1, APEX1, SRM, CCNA2, NME2, MGST1, NPM1, TFRC, CCNE1, RPL23, FASN, EIF4E, FKBP4, FN1, CCND2, NME1, CDK4, HSPE1, CDKN2B, MYC, PPAT, NUCLEOLIN, HSPA4, RPS15A, LDHA, CDKN1A
